Source: Rummagene, which extracts columns of genes from supplementary tables. Genes are given as human symbols even where the study used another organism, and not in the table's order.

Genes (33): ABCA1 AHNAK ANKLE2 APOBEC3G CCL18 CCL4 CHI3L1 CHMP4C CHST2 CXCL10 CXCL3 CXCL9 DOK3 DRAM1 FCGR2A GBP1 GPR84 HMGCS1 HSD11B1 IL7R IRF8 KLF7 LRP12 MSC PARP14 PARP9 RNF213 SLAMF1 STN1 TACSTD2 TLR2 TNFAIP6 TPBG
Column: 12885_2024_12300_MOESM1_ESM.docx-1-Unnamed_0; 12885_2024_12300_MOESM1_ESM.docx-2-Unnamed_0

Paper: PMC11055382
